Source: Rummagene, which extracts columns of genes from supplementary tables. Genes are given as human symbols even where the study used another organism, and not in the table's order.

Genes (550): ABCA7, ABCA9, ABCB1, ABCB9, ABCD4, ACER1, ACOT2, ACOT4, ACSF2, ACVR1C, ADAMTS1, ADCY2, ADGRF1, ADGRF4, ADGRG7, ADH7, ADIPOR2, ADM, ADORA2B, AHI1, AJUBA, AKAP9, ALAS2, ALDH1A1, ALDH1A2, ALDOB, AMD1, AMER3, AMMECR1, ANK3, ANKRD22, ANXA13, ANXA3, ANXA9, AP1AR, APOBEC1, APOBEC3H, APOL6, ARHGEF37, ARL9, ARTN, ASB13, ASNS, ASS1, ASTN1, ATP8A1, AWAT1, BACE2, BAX, BBS5, BCO2, BDNF, BEST2, BHLHE40, BICDL2, BIRC3, BIRC5, BMP7, BMPER, BPIFB3, BYSL, C2CD3, C2CD4B, C3, CA1, CA2, CAB39L, CACNA2D2, CAPN2, CASS4, CBFA2T3, CCDC17, CCDC3, CCL11, CCL18, CCL2, CCL20, CCL23, CCL3, CCN1, CCN2, CCNA2, CCND1, CCNO, CCR2, CCR9, CCT6A, CD276, CD96, CDA, CDC42EP1, CDH15, CDHR2, CDKN2B, CENPA, CERS6, CFAP263, CFB, CGB8, CH25H, CHAC1, CHI3L1, CHP2, CHRDL2, CHST11, CLCF1, CLCN2, CLDN2, CLEC4A, CLEC4E, CLEC7A, CMPK2, CNKSR2, CNKSR3, CNTN2, COBLL1, COL1A2, COL4A3, CRB3, CROT, CSF3R, CST6, CUBN, CXCL1, CXCL10, CXCL11, CXCL17, CXCL2, CXCL3, CXCL6, CXCL8, CYP26A1, CYP2D6, CYP4F12, CYP4F8, CYYR1, DCUN1D5, DDB2, DDIT4, DDX52, DDX60, DNAH1, DNAJB7, DNAJC12, DNM3, DNTT, DPH5, DPYD, DRAM1, E2F5, E2F7, EARS2, ECT2, EDA2R, EEIG1, EHHADH, ELL3, ENC1, ENDOD1, ENTPD5, EPB41L2, EPHA2, EPHX4, ERBB2, EREG, ERO1A, ETFDH, ETNK1, ETV4, ETV5, FAAH2, FABP5, FAM131B, FAM162A, FAM169A, FAM3C, FAN1, FBXL16, FCER1A, FCGR1A, FECH, FITM1, FKTN, FLT1, FMO5, FNBP1L, FRAT2, FUT2, FXYD3, FZD10, GADD45A, GALNT2, GALR3, GDF15, GDF3, GDPD2, GDPD3, GNA11, GNA14, GPATCH4, GPR15, GPR176, GPR84, GPRC5C, GREB1L, GREM1, GRK3, GRPEL2, GSTM1, GUCA2A, GUCA2B, GUCY2C, HADH, HAPLN3, HBA2, HBB, HBG2, HCN3, HEMGN, HGF, HIP1R, HKDC1, HNF4G, HOMER1, HOMER2, HOXB7, HPDL, HPGD, HR, HSD11B1, HSD11B2, HSH2D, HSPA4L, HSPA5, IER3, IFITM3, IGFBP4, IL13RA2, IL17RE, IL1A, IL22, IL23A, ILDR1, INHBB, IRAG2, ITGB8, JRK, KBTBD6, KCNC4, KCNF1, KCNK5, KDM3A, KIF12, KIF16B, KIF21A, KIFC3, KLB, KLHL41, KLK15, KRT20, KRT7, KRT80, LARGE2, LCN15, LCN2, LDHB, LDHD, LEF1, LGALS4, LGALS8, LGALSL, LGR6, LHFPL7, LILRA3, LINS1, LRP8, LRRC36, LRRC66, LST1, LYG2, MAFF, MAP4K4, MAPK11, MAPK6, MBOAT1, MCM10, MCOLN2, MCTP1, MDH1B, MDM2, ME1, MET, METTL13, MICAL2, MKRN1, MMP2, MMP7, MMP9, MPST, MPZL2, MPZL3, MTF1, MTNR1A, MTTP, MYCBPAP, MYH2, MYL5, MYO1D, MYOF, NAAA, NAB2, NAGS, NAPSA, NDP, NHERF1, NHERF4, NIFK, NLGN1, NLRC4, NNMT, NOC4L, NOL6, NOS2, NPY5R, NQO1, NR0B2, NR1H4, NR2E1, NR3C2, NR4A2, NRG1, NRG4, NSUN7, NUDT4, OAZ3, ODC1, OSMR, PAG1, PANK3, PAPPA, PARP12, PBLD, PCCA, PCK1, PCSK1, PDE4B, PDE6A, PDK4, PEX11A, PF4, PF4V1, PFKFB3, PHLDB2, PHLPP2, PHYH, PI3, PIP, PIR, PLA1A, PLA2G2A, PLA2G7, PLCD1, PLCXD3, PLIN2, PLK2, PLTP, PMAIP1, PNO1, PNP, POLA1, POLR1C, PPARG, PPARGC1A, PPM1B, PRDX6, PRMT6, PROCR, PROM1, PROM2, PRR15, PRR5L, PSAT1, PSD2, PSD3, PTPN14, PUS7, PYY, RAG2, RAI14, RAPGEFL1, RASGRP1, RBM20, RCN1, RIMS4, RNF152, RNF182, RNF183, RORC, RPF2, RPRML, RPS27L, RRP12, RSAD2, RUNDC3B, RUNX1, S100A9, SAA1, SAPCD2, SCEL, SCNN1A, SCNN1G, SCRN3, SDC3, SDR16C5, SDR42E1, SEMA3B, SERPINA2, SERPINA3, SERPINB1, SERPINB3, SERPINB5, SERPINB8, SERPINC1, SERPINE1, SETD9, SH2D7, SKA3, SLA2, SLC16A1, SLC17A4, SLC19A2, SLC1A1, SLC22A5, SLC23A2, SLC25A40, SLC25A41, SLC26A2, SLC27A2, SLC28A3, SLC4A4, SLC51B, SLC5A1, SLC6A4, SLC6A7, SLC7A11, SLC7A4, SLC9A4, SLCO4A1, SLCO5A1, SMAD3, SNX3, SPAG1, SPINK1, SPIRE2, SPON1, SRCIN1, SRI, SRM, SRSF12, SRXN1, SST, ST3GAL4, ST6GAL2, ST8SIA1, STAMBPL1, STC1, STEAP4, STK39, STON2, SUCLG2, SULF2, SUSD1, SUV39H2, SVOPL, SYCP2, SYNCRIP, TAFA1, TAFA3, TAL2, TAS2R31, TBX21, TBXAS1, TCEA2, TCEA3, TCN1, TEX10, TFPI2, TGM1, TGM3, THRSP, TIMP1, TJP3, TLE4, TLR4, TM4SF18, TM4SF4, TMC4, TMCC3, TMEFF2, TMEM117, TMEM132A, TMEM170A, TMEM37, TMEM45B, TMEM82, TMIGD1, TNFRSF11B, TNIP3, TNMD, TP53INP2, TRIB3, TRIM22, TRIM29, TRIM36, TRIM5, TRIP13, TRPM6, TSPAN1, TST, TTC12, TTR, TUBAL3, TUSC3, TXN, TYMS, UHRF1, UNC5CL, USP2, UTP15, VAV3, VCAM1, VCAN, VDR, VIL1, VIPR1, VNN2, WARS1, WDR12, WDR43, WDR77, XPNPEP2, XPOT, YPEL5, ZG16, ZMAT3, ZMIZ1, ZMYND15, ZNF365, ZNFX1, ZYG11B
Column: 12864_2015_2168_MOESM1_ESM.xls-Colon_6_7Gy_4d_vs_control-Unnamed_11

Genes (187): ABCB1, ACADSB, ACP5, ADGRF1, ADGRG7, ADH7, ADORA3, AKAP3, AKR1C4, ALB, ALOX5, ANKRD22, ANKRD44, ANXA3, ANXA9, APOB, APOH, APOL6, ARFGEF3, ARHGAP9, ATP8A1, BAIAP2L2, BEST4, BIRC3, BMX, CA1, CA14, CABYR, CACNA2D2, CCL18, CCL2, CCL20, CCL5, CCL8, CCNO, CCR6, CCR9, CD2, CD27, CD3G, CD84, CD96, CGREF1, CHI3L1, CHRDL2, CHST11, CLCA1, CLCA2, CLDN2, CLEC9A, CLTCL1, CMTM8, CNKSR2, COBLL1, CORO1A, CPS1, CRTAM, CST7, CTLA4, CTSW, CXCL1, CXCL2, CXCL3, CXCL8, CXCR3, CXCR6, CYP1A1, CYP26A1, DDB2, DEFA6, DUOXA2, E2F5, EDA2R, EOMES, EPHX4, ETV4, EVA1A, EVI2B, EVL, FAM169A, FCGR1A, FCMR, FCRL2, FREM2, FYB1, GC, GDF15, GDF3, GPR15, GPR18, GPR84, GUCA2B, GZMK, HAUS6, HBA2, HBB, HBG2, HEMGN, HFE, HGF, HKDC1, HSD11B1, HSPA4L, IL17F, IL1A, IPCEF1, IRAG2, ITGA4, ITGB6, JAKMIP1, JAML, KBTBD6, KIF21A, KIR2DS4, KIR3DL2, KLRC3, KLRD1, KLRK1, KRT7, LARGE2, LCK, LCN15, LCN2, LGR6, LILRB5, LMO7, LRRC31, LRRC66, MBOAT2, MEP1B, MOGAT1, MSN, MT1X, MTNR1A, NAPSA, NOS2, NQO1, NR0B2, PAG1, PAPPA, PDK4, PF4V1, PI3, PIP, PLA1A, PLA2G2A, PLA2G2D, PLCB2, PRKCQ, PSD2, PYY, RAI14, RIMS4, RUNDC3B, SCEL, SCTR, SERPINA2, SH2D1A, SH2D7, SIRPB1, SIRPG, SLC14A2, SLC15A2, SLC1A1, SLC28A3, SLC5A1, SLC7A11, SMAD3, SP140, SPOCK3, TCN1, THRSP, TLR10, TLR7, TMC5, TMEM156, TNIP3, TPM1, TPPP3, TXN, UNC5CL, VNN2, WDFY4, WDR38, WIPF1, XCL1, ZMAT3
Column: 12864_2015_2168_MOESM1_ESM.xls-Colon_6_7Gy_7d_vs_control-Unnamed_11

Genes (182): ABCA7, ABCC2, ADCY2, ANKRD44, ANO2, ANXA9, APOBEC3F, APOC3, ARG1, ARHGAP29, ASS1, ATM, ATP10A, BIRC7, CALB1, CCDC83, CCNI2, CCNO, CD96, CFC1, CIMAP1A, CLIC6, CLVS2, CMYA5, COBLL1, COL4A6, CRTAM, CRTC1, CTLA4, CTNNA3, CTSO, CTSW, CUBN, CXCL12, CXCL8, DDX20, DHRS13, DNAI1, DNAJC12, DNLZ, DNM3, DPYD, DYDC1, DYNC1I1, EIF5A2, ELOVL4, ENC1, EQTN, EREG, FAM169A, FAM47C, FAU, FCER1A, FCRL2, FCRLB, FERMT1, FKBP1B, G0S2, GAD1, GCNT7, GDF15, GLIPR1, GNAZ, GPATCH4, GPR15, GREB1, GRIA4, GUCY1A1, HBA2, HBB, HBG2, HKDC1, HOXB8, HPDL, IFT38, IL17F, INSL6, INSYN2B, IPCEF1, IQCH, ITM2A, KBTBD6, KCNJ14, KIFC3, KLHDC7A, KLHL5, KRT12, LGALS13, LRRC24, LRRK2, LYPD6, MAFF, MAGEE2, MATN4, MIA, MMP12, MMP16, MSN, MST1, MUC15, MYF5, NAPSA, NAT1, NEB, NKAPL, NTRK3, OAZ3, OLFM3, PAPPA, PDCD5, PDE1C, PDK4, PGM5, PHC1, PLA1A, PMAIP1, PPP1R1A, PRKCB, PRND, PRSS41, PTCHD1, PTGR1, QRICH2, RAD17, RASSF6, RBM3, RFX6, RGS6, RGS7BP, RIMKLB, RNASE1, RNASE10, RRAD, RTL4, S100A4, SAE1, SEMA3D, SERPINA2, SFRP4, SGCA, SH2D7, SIM1, SLC14A2, SLC16A12, SLC26A5, SLC35F1, SLC5A9, SLC7A4, SLC8A3, SLC9A7, SNCA, SOAT1, SPEF1, SPINK4, ST8SIA1, STON1-GTF2A1L, SYNPR, TDRD1, TENT5A, TFR2, THRSP, TICAM2, TLR9, TOR2A, TPM1, TPPP3, TPSB2, TRAF5, TRPC1, TSLP, UCP3, UQCRB, WDR5B, WFDC11, WIF1, WNT3, XCL1, XKR6, YTHDC1, ZNF438, ZNF507, ZNF597
Column: 12864_2015_2168_MOESM1_ESM.xls-Colon_6_7Gy_12d_vs_control-Unnamed_10

Genes (1048): ABCA7, ABCB1, ABCB9, ABCC5, ABCD1, ACAA1, ACADM, ACADS, ACE2, ACER1, ACKR1, ACOT4, ACOX1, ACR, ACSF2, ACSS2, ACVR1B, ADAM9, ADAMTS1, ADAMTS2, ADAMTS5, ADAMTS9, ADCK5, ADCY2, ADCY3, ADGRE2, ADGRF1, ADGRF4, ADGRG7, ADGRL4, ADH7, ADIPOR2, ADM, ADORA2B, AFDN, AGMO, AGPAT5, AJUBA, AK5, AKAP9, AKR1C4, ALAS1, ALDH1A1, ALDH1A2, ALDH1A3, ALDOB, ALOX5, AMD1, AMER3, AMMECR1, ANK3, ANKRD22, ANKRD29, ANKRD53, ANXA13, ANXA3, ANXA9, AOX1, AP1AR, AP4S1, APOB, APOBEC1, APOBEC3H, APOBR, APOL6, AQP2, AQP3, AREG, ARHGAP29, ARHGEF16, ARHGEF37, ARHGEF5, ARID3C, ARL14, ARL9, ARTN, ASB1, ASB13, ASNS, ASPA, ASS1, ATOH1, ATP2A3, ATP8A1, ATP8B1, AWAT1, B3GALNT1, B3GNT5, B3GNT8, BAX, BBS5, BCL2L14, BCL2L15, BCL7B, BCO2, BDNF, BEST2, BHLHE40, BICDL2, BIRC3, BMP2K, BMP7, BMPER, BNC2, BSG, BST2, BTBD8, BTNL3, C1QTNF1, C1QTNF8, C2CD3, C3, C5AR2, C7, CA1, CA12, CA2, CA7, CACNA2D2, CACNB4, CALHM6, CAMKV, CAMSAP2, CASD1, CASK, CASP1, CASP12, CASP5, CASS4, CATSPERG, CBFA2T3, CCDC17, CCDC3, CCDC30, CCDC34, CCL11, CCL17, CCL18, CCL19, CCL2, CCL20, CCL23, CCL24, CCL3, CCL8, CCN1, CCN2, CCND1, CCNO, CCR8, CCT6A, CCT6B, CD109, CD1C, CD274, CD276, CD28, CD59, CD70, CD9, CDA, CDC50A, CDH15, CDH5, CDH7, CDHR2, CDHR5, CDK3, CDKN2B, CDX2, CEP112, CEP85, CERS6, CES2, CFAP263, CFB, CGB8, CGREF1, CH25H, CHAC1, CHI3L1, CHP2, CHRDL1, CHRDL2, CIBAR1, CIPC, CLCF1, CLCN2, CLDN1, CLDN2, CLDN3, CLDN4, CLDN7, CLDN8, CLEC2B, CLEC4A, CLEC7A, CLEC9A, CLIC2, CLMN, CLRN1, CLRN3, CLSPN, CNKSR2, CNKSR3, CNTN2, COCH, COL14A1, COL16A1, COL1A2, COL3A1, COL4A3, COL4A6, COLEC11, COMP, CP, CPEB1, CPNE8, CPS1, CPXM1, CRAT, CRB3, CREG2, CREM, CRIP1, CRMP1, CROT, CSF1, CSF3R, CSRNP3, CST6, CTDSP2, CTPS1, CTRB1, CTSC, CTSL, CTTNBP2, CUBN, CXCL1, CXCL10, CXCL11, CXCL17, CXCL2, CXCL3, CXCL6, CXCL8, CXCR6, CYP1A1, CYP2D6, CYP4F12, CYP4F8, CYYR1, DAPL1, DCAF11, DCLK3, DCUN1D5, DDB2, DDIT4, DDR1, DDX21, DDX52, DEFA6, DGAT2L6, DGKA, DHRS11, DHRS4, DLX1, DMRT2, DNAH1, DNAH6, DNAJA2, DNAJB7, DNAJC12, DNASE1, DNM2, DNTT, DPH5, DPYD, DPYS, DQX1, DRAM1, DSCC1, DSP, DST, DUOXA2, DUSP14, DYNC1LI1, E2F5, E2F6, E2F7, EBNA1BP2, ECH1, ECT2, EDA2R, EDN2, EDN3, EDNRA, EDNRB, EEIG1, EGR1, EGR2, EHHADH, EIF2AK1, EIF5A2, ELL3, ELOVL4, EMP1, ENC1, ENDOD1, ENTPD3, ENTPD5, ENTPD8, EOMES, EPB41L2, EPHA2, EPHB3, EPHX4, ERBB2, EREG, ERN2, ERO1A, ETFDH, ETHE1, ETNK1, ETV4, ETV5, EVA1A, EXPH5, F13A1, F2RL3, F3, F7, FAAH2, FABP1, FABP5, FAM131B, FAM162A, FAM169A, FAM3C, FAP, FAR2, FBP1, FCGR1A, FCN2, FGF12, FGF2, FGF7, FGFBP2, FHAD1, FILIP1, FITM1, FLRT2, FLRT3, FLT1, FMO3, FMO5, FNBP1L, FOXF1, FRAT2, FRYL, FSIP1, FST, FUT2, FUT5, FXYD3, FZD10, GABRP, GADD45A, GADD45G, GAL3ST1, GALNT2, GALR3, GBP1, GDF15, GDF3, GDPD2, GDPD3, GEM, GIP, GJB1, GLYATL1, GLYCTK, GNA11, GNG11, GNGT1, GOLT1A, GPATCH4, GPC1, GPN2, GPR15, GPR152, GPR176, GPR180, GPR84, GPRC5C, GPX1, GPX7, GRAMD2A, GRB7, GREB1, GREB1L, GREM1, GRIA3, GRK3, GSAP, GTF2IRD1, GTPBP10, GTPBP2, GUCA2A, GUCA2B, GUCY2C, GXYLT2, H6PD, HADH, HAND2, HAPLN3, HBA2, HBB, HBG2, HCN3, HDDC2, HELLS, HEMGN, HEPHL1, HES2, HGD, HGF, HIF1A, HINFP, HIP1R, HK3, HKDC1, HMGCR, HMGCS1, HNF1B, HNF4G, HOMER2, HOXA5, HOXB7, HPGD, HR, HSD11B1, HSD11B2, HSDL2, HSH2D, HSPA4L, HSPB8, HTR2B, HYCC2, IDO1, IER3, IFI16, IFI27, IFITM3, IFT38, IFT54, IGF1R, IGFBP4, IGFBP5, IGSF6, IHH, IHO1, IL12RB2, IL13RA2, IL17F, IL17RE, IL1A, IL1B, IL1RAP, IL20RA, IL23A, IL6ST, IL7, ILDR1, IMPACT, INHBB, INSL5, INSR, IQCF6, IRAG2, IRAK1BP1, IRAK3, ITGA2, ITGA6, ITGB8, ITIH3, ITM2C, ITPKA, JAKMIP2, JRK, KCNB1, KCNC4, KCNE4, KCNE5, KCNIP3, KCNJ8, KCNK5, KDM3A, KIAA1958, KIF12, KIF16B, KIF21A, KIF9, KIFC3, KLC4, KLF4, KLHL41, KRT1, KRT17, KRT20, KRT39, KRT7, KRT8, KRT80, LAMB1, LARGE2, LCN12, LCN15, LCN2, LDHB, LDHD, LEF1, LGALS4, LGALS7, LGALSL, LGR6, LHFPL7, LIN7A, LIN7B, LINS1, LMX1A, LNP1, LOX, LRFN5, LRP4, LRP8, LRRC1, LRRC19, LRRC31, LRRC49, LST1, LY96, LYG2, LYNX1, LYZ, MAOA, MAP2K6, MAP3K20, MAP4K4, MAPK11, MAPK6, MAST2, MBOAT1, MCM4, MCOLN2, MDH1B, MDM2, ME1, MED14, MET, MICAL2, MKRN1, MLN, MMP15, MMP2, MMP28, MMP3, MMP7, MMP9, MMRN1, MOGAT1, MOGAT2, MPST, MPZL2, MPZL3, MRAP, MT-ATP8, MT-CO1, MTARC1, MTF1, MTHFD1L, MTNR1A, MTTP, MXD1, MXI1, MYBPHL, MYCBPAP, MYH2, MYL5, MYO1D, MYO7B, MYOF, MYOM3, NAAA, NAB2, NACC2, NAGS, NAIP, NAP1L3, NAPSA, NBN, NDP, NEBL, NEDD4L, NEFL, NEURL1, NFE2, NFE2L3, NHERF1, NHERF4, NID1, NIPAL2, NKD1, NLRC4, NLRP13, NNMT, NOL6, NOS2, NPC2, NPHP1, NPY1R, NPY5R, NQO1, NR0B2, NR1H4, NR1I2, NR2E1, NR3C2, NR4A2, NR5A1, NRCAM, NRG1, NRG4, NSUN7, NTF3, NTRK2, NUDT4, NXNL1, OAZ3, OCLN, ODC1, OLFML2B, OLFML3, OR6M1, OSBPL3, OSCP1, OSGEPL1, OSM, OSR2, OVOL1, P2RY12, P2RY2, P2RY4, P3H2, PADI1, PAG1, PANK3, PANX1, PAPPA, PARD3B, PBLD, PC, PCCA, PCDH12, PCDHB15, PCDHB7, PCDHB8, PCK1, PCP2, PCSK1, PDC, PDCD1LG2, PDE4B, PDE6A, PDGFRB, PDK4, PEX11A, PEX11B, PF4, PFKFB3, PGAP4, PGAP6, PGK1, PHACTR1, PHEX, PHF14, PHLDB2, PHLPP2, PHTF1, PHYH, PI3, PIP, PITPNM3, PITX2, PLA1A, PLAU, PLCD1, PLCL2, PLCXD3, PLD1, PLD6, PLEK, PLEKHG2, PLIN2, PLK2, PLSCR4, PLTP, PLXNA2, PMAIP1, PNO1, PNP, POLD4, POLR1G, POMC, PPARG, PPARGC1A, PPDPF, PPM1B, PRDX1, PRDX6, PRKACB, PRKAR2B, PRKD1, PRLR, PRMT6, PROCR, PROM1, PROM2, PROS1, PRR15, PRR15L, PRR5L, PRRG2, PRSS2, PSAT1, PSD2, PSD3, PTGDR, PTN, PTPN14, PTPRD, PTPRQ, PTX3, PUM3, PUS7, PYGB, PYY, RAB27A, RAB37, RAI14, RALGAPA1, RAPGEFL1, RASGRP1, RASSF7, RAVER2, RBMS2, RBMS3, RBP5, RCAN1, RCN1, REG1A, RETSAT, RGS16, RHOU, RHOV, RIMS3, RIMS4, RNASE10, RNASE4, RNF152, RNF182, RNF183, RNF186, ROPN1B, RORC, RPF2, RPRM, RPRML, RPS27L, RRP12, RSAD2, RTL4, RUNDC3B, RUNX1, RXFP4, S100A8, S100A9, SAA1, SAA4, SACK1B, SAE1, SCAPER, SCEL, SCFD1, SCGB1C1, SCN2B, SCNN1A, SCNN1G, SDC3, SDR42E1, SEC61A1, SELL, SELP, SEMA3B, SEMA4G, SEMA6A, SERINC2, SERINC4, SERPINA2, SERPINA3, SERPINB1, SERPINB11, SERPINB3, SERPINB5, SERPINC1, SERPINE1, SERPINE2, SERPING1, SERPINI1, SETD4, SETD9, SFXN5, SGF29, SH2D5, SH2D7, SHMT1, SIAE, SIPA1L2, SIRT6, SKA3, SLAMF8, SLC11A2, SLC12A4, SLC14A2, SLC16A1, SLC1A1, SLC22A5, SLC23A2, SLC25A40, SLC25A41, SLC25A42, SLC26A2, SLC27A2, SLC28A3, SLC2A13, SLC2A5, SLC30A10, SLC35G2, SLC44A4, SLC4A10, SLC4A4, SLC51B, SLC5A1, SLC6A12, SLC6A4, SLC7A11, SLC8A3, SLC9A1, SLC9A2, SLC9A9, SLCO3A1, SLCO4A1, SLCO5A1, SLPI, SMAD3, SMN1, SMPD3, SNAI1, SNX10, SNX24, SNX3, SNX30, SOX14, SP140, SPARC, SPINK1, SPIRE2, SPON1, SPRED1, SPRY4, SPTBN1, SRCIN1, SRI, SRL, SRPX2, SRSF12, SRXN1, ST3GAL4, ST6GALNAC1, ST8SIA1, STAMBPL1, STBD1, STC1, STEAP1, STEAP4, STK31, STK39, STON2, STRADB, SUCLG2, SULF2, SULT1A2, SULT1A3, SV2B, SVOPL, SYNCRIP, SYNE1, SYNGR4, SYT12, TAFA1, TAFA3, TAL2, TAS2R31, TBX21, TBXAS1, TCEA2, TCEA3, TCN1, TCN2, TCP1, TDRP, TEX10, TFPI2, TGFBR2, TGM1, TGM3, THRSP, TIMP1, TJP3, TLE4, TLR10, TLR2, TLR4, TM4SF18, TM4SF20, TMC4, TMC5, TMEFF2, TMEM117, TMEM132A, TMEM170A, TMEM170B, TMEM171, TMEM220, TMEM255A, TMEM37, TMEM45A, TMEM45B, TMEM82, TMIGD1, TMOD3, TMPRSS11D, TMPRSS13, TMPRSS3, TMT1B, TMTC2, TNF, TNFAIP6, TNFRSF10D, TNFRSF11B, TNFRSF12A, TNIP3, TNMD, TP53I3, TP53INP2, TPPP3, TPSG1, TPST1, TRAPPC3L, TRIB3, TRIM10, TRIM22, TRIM29, TRIM36, TRIM5, TRIM62, TRIP13, TRPC3, TRPM6, TSPAN1, TSPO, TST, TTC27, TTR, TUBAL3, TUSC3, TXN, TXNRD1, TYMS, UGT1A1, UGT2A3, UGT2B15, UHRF1, UNC13D, UNC45B, UNC5CL, UPP1, UQCRB, USP30, USP53, UTP15, UTS2, VAMP8, VAV3, VCAM1, VCAN, VDR, VEGFD, VEPH1, VIL1, VIPR1, VMO1, VNN2, VWCE, WARS1, WASL, WDR12, WDR20, WDR43, WDR77, WFIKKN1, WIF1, WLS, XK, XKR6, XKR9, XPNPEP2, XPO4, XPOT, ZBTB32, ZBTB7C, ZEB2, ZFP69B, ZMAT3, ZMIZ1, ZMYND15, ZNF19, ZNF239, ZNF33B, ZNF365, ZNF532, ZNF597, ZNF613, ZNF646, ZNFX1, ZP2, ZSCAN30, ZYG11B
Column: 12864_2015_2168_MOESM1_ESM.xls-Colon_7_4_Gy_4d_vs_control-Unnamed_11

Genes (51): ABCC5, ADH7, ALOX5, APOBEC3H, ARHGAP9, CABYR, CCL20, CCNO, CDHR2, CLEC9A, COBLL1, CRTAM, DDB2, DMRT2, EDA2R, FCN1, GNA14, GPR15, GPT, HBA2, HBB, HBG2, HSPB1, IL13RA2, IPCEF1, IRAG2, KLRK1, LGALS8, LGR6, LRRC66, LYPD6, PAPPA, PDK4, PLCB2, PMAIP1, PSD2, RAD17, RXFP4, SDR16C5, SERPINA2, SLC1A1, SP140, THRSP, TLR10, TLR7, TMEM156, TPPP3, TSC22D3, TSSK2, WDFY4, ZMAT3
Column: 12864_2015_2168_MOESM1_ESM.xls-Colon_7_4_Gy_7d_vs_control-Unnamed_11

Genes (197): ABCA7, ABCC2, ACOT12, ACSBG2, ADGRF4, ADGRG7, AK5, ALOX5, AMBN, ANKRD44, APOC3, APOL6, ARHGAP21, ARHGAP36, ASPH, ASTN1, ASXL3, B3GNT3, BAG2, BEST3, CABYR, CACNG6, CALB1, CASKIN1, CATSPERT, CBFA2T3, CBY3, CCL26, CCL3, CCNA1, CCNO, CCR9, CD96, CECR2, CERS3, CFAP251, CLGN, CLTCL1, CNGB3, CNTN4, CNTNAP4, COL9A1, CPA3, CPLX4, CREG2, CRTAM, CTNNA3, CTNNAL1, CXCL8, CYP4F22, DAO, DMRT2, DNAI1, DNAJB5, DNM3, DPYSL4, DUOX1, DUOXA2, DYDC1, EDA2R, ELN, ENC1, EOMES, EPHX4, EPYC, EVA1A, EZR, FAM169A, FAU, FCER1A, GALNT17, GCNT2, GDF15, GJB6, GUCY1A1, H3-4, HBA2, HBB, HDC, HKDC1, HSP90AA1, HSPB1, HTRA4, HYDIN, IFNL2, IL17F, IL1A, IL1RN, INSM2, INSYN2B, IPCEF1, KBTBD6, KIF2A, KITLG, KRT1, LMO7, LRRC31, LRRC66, LRRC8C, LYPD6, MINPP1, MIPOL1, MMP12, MOGAT1, MS4A4A, MS4A7, MSN, MSTN, MT-CO1, MT-ND4L, MTTP, MUC15, NDUFAF5, NKAPL, NKX3-1, NPC1L1, NPY1R, NPY2R, NPY5R, NR1I3, NTS, NUDT17, OAS1, OPRM1, OR52N4, OTX2, PAG1, PALLD, PAPPA, PDE6C, PDK4, PER3, PIP4K2A, PLA1A, PLA2G7, PLD1, POFUT3, POLR3F, PSD2, PSD3, PTCHD1, PTK7, PWP2, PZP, RASGEF1C, RASSF9, RBM20, RFESD, RGS6, RNF19B, RNF39, RPL32, RRAD, RTL6, SAE1, SCEL, SCFD1, SCN3B, SERPINA1, SERPINA2, SHISAL2B, SIGLEC6, SKI, SLA2, SLC12A1, SLC14A2, SLC26A7, SLC4A9, SLC5A9, SNCAIP, SOAT1, SPINK4, SPSB4, SUV39H2, SYT3, TBC1D16, TCN1, TCP11L2, TDP2, TEX26, TFAP2A, THAP5, TLR9, TMEM200A, TMEM26, TMT1A, TMX4, TNFSF14, TPSB2, TSSK2, TSSK4, UNC80, UPF3B, VWCE, WDR38, ZBTB37, ZMAT3
Column: 12864_2015_2168_MOESM1_ESM.xls-Colon_7_4_Gy_12d_vs_control-Unnamed_10

Paper: PMC4654820 (part 2 of 2)
